Paper: PMC11493557
Source: Rummagene, which extracts columns of genes from supplementary tables. Genes are given as human symbols even where the study used another organism, and not in the table's order.

Column: JCMM-28-e70133.nxml-TABLE_1-MCC
Genes (9): ASB12, UBA1, CUL3, ASB5, ELOC, FBXL14, CDC20, ASB10, UBA6

Column: JCMM-28-e70133.nxml-TABLE_1-DMNC
Genes (9): FBXL14, UBE2J1, ZNRF1, ASB12, TXNL4A, ASB5, UBA6, NSD2, ASB10

Column: JCMM-28-e70133.nxml-TABLE_1-MNC; JCMM-28-e70133.nxml-TABLE_1-Degree
Genes (10): PPP2CA, MAPK1, HSPA4, ATR, ATM, HSP90AA1, HDAC2, CDKN2A, EGFR, CDC20

Column: JCMM-28-e70133.nxml-TABLE_1-Betweeness
Genes (9): HSP90AA1, CALM1, CDKN2A, MAPK1, CDC20, HSPA4, YWHAB, EGFR, PPP2CA

Column: JCMM-28-e70133.nxml-TABLE_1-Radiality
Genes (10): HSP90AA1, MAPK1, PPP2CA, HDAC2, ATM, CDKN2A, YWHAB, HSPA4, PSMC6, EGFR

Column: JCMM-28-e70133.nxml-TABLE_1-Closeness
Genes (10): MAPK1, HSP90AA1, EGFR, PSMC6, PPP2CA, ATR, HSPA4, CDKN2A, ATM, HDAC2

Column: JCMM-28-e70133.nxml-TABLE_1-Stress
Genes (10): ATM, MAPK1, YWHAB, RAB7A, CALM1, HSP90AA1, EGFR, CDKN2A, PPP2CA, HSPA4

Column: JCMM-28-e70133.nxml-TABLE_1-Clustering_Coefficent
Genes (10): SERPINB6, GTPBP10, ASAP1, OAS1, TAS2R7, NEK7, JMJD1C, CDCP1, OSBPL8, TBX18

Column: JCMM-28-e70133.nxml-TABLE_1-EcCentricity
Genes (10): MYOD1, SPEN, KDM6B, KDM6A, HMGB1, DDX3X, POLR2B, CD24, CDKN2A, CUL3

Column: JCMM-28-e70133.nxml-TABLE_1-EPC
Genes (10): ATM, MAPK1, HSPA4, CDKN2A, HSP90AA1, HDAC2, EGFR, FOXO3, CDC20, PPP2CA

Column: JCMM-28-e70133.nxml-TABLE_1-Bottle_Neck
Genes (10): HSPA4, HSP90AA1, YWHAB, CALM1, RAB7A, MAPK1, PPP2CA, EGFR, CDC20, UBA1

Column: JCMM-28-e70133.nxml-TABLE_1-Hub_genes
Genes (8): CDKN2A, PPP2CA, MAPK1, EGFR, HSPA4, CDC20, ATM, HSP90AA1
